Paper: PMC10224844
Gene lists read by software from the paper's tables and supplementary files (Rummagene). Names were converted to human gene symbols, whatever the organism studied; row order is not kept.

Column: 12072_2022_10473_MOESM2_ESM.xlsx-SupTable_4_mean_ttest_pval_FDR-Supplementary_Table_4_data; 12072_2022_10473_MOESM1_ESM.xlsx-SupTable_3_processed-Unnamed_2; 12072_2022_10473_MOESM3_ESM.xlsx-SupTable_6_mean_ttest_pval_FDR-Unnamed_8
Caption: Supplementary file2 (XLSX 34 KB)
Genes (146): SERPINC1 CA1 FGB APCS APOC1 LBP APOA2 APOE ORM1 APOC2 VWF BTD LYVE1 CFHR1 SERPINF2 SERPINA7 SERPINF1 C1QA APOB PPBP S100A8 B2M EFEMP1 IGFALS KLKB1 SERPINA6 PRG4 ECM1 C7 ADIPOQ VASN F12 CLU SPP2 TGFBI C8A C5 CFB AMBP HPR C1QB PLG APOC3 F5 CFH MASP1 CFI CLEC3B HRG TTR APOA1 C9 GSN THBS1 SERPINA10 FGA F13B AHSG C1S SERPINA1 BCHE C6 C2 PGLYRP2 HABP2 PROS1 PIGR A1BG APOL1 CPN1 LGALS3BP LUM FN1 ORM2 AGT VCAM1 C4BPA SERPINA4 FCN3 VTN SERPING1 ITIH3 SERPIND1 APOD APOM IGL APOH GP1BA HP F2 CRP F10 HPX IGFBP3 PF4 SERPINA5 F9 FCGBP CHL1 CPB2 LPA CD14 ALB CFHR2 GPX3 CD5L TF PON1 C1R CFP C4B FGG A2M LRG1 ATRN COMP APOA4 C4BPB KNG1 ITIH1 SAA4 FBLN1 C4A ITIH4 SHBG QSOX1 PROC ACTB C8G SERPINA3 AZGP1 CP GC F11 JCHAIN AFM C3 CPN2 C1QC RBP4 APOF HGFAC ITIH2 PLTP C8B GPLD1

Column: 12072_2022_10473_MOESM4_ESM.docx-2-cluster_1
Caption: Supplementary file4 (DOCX 50 KB)
Genes (17): CFHR2 ORM2 CLU ITIH2 F11 LPA C4BPB APOF AZGP1 APCS C4BPA AMBP APOM RBP4 SERPINF2 PRG4 PROC

Column: 12072_2022_10473_MOESM4_ESM.docx-2-cluster_3
Caption: Supplementary file4 (DOCX 50 KB)
Genes (6): C1R SERPING1 C1S ITIH4 C4B CPN2

Column: 12072_2022_10473_MOESM4_ESM.docx-2-cluster_4
Caption: Supplementary file4 (DOCX 50 KB)
Genes (14): KLKB1 F12 A1BG PGLYRP2 BTD F2 PON1 AFM C6 KNG1 SERPINA4 AHSG SERPIND1 HPX

Column: 12072_2022_10473_MOESM4_ESM.docx-2-cluster_5
Caption: Supplementary file4 (DOCX 50 KB)
Genes (7): GC SERPINC1 APOH C8A CFI C8B SERPINA6

Column: 12072_2022_10473_MOESM4_ESM.docx-2-cluster_6
Caption: Supplementary file4 (DOCX 50 KB)
Genes (10): F5 CPB2 F13B VTN CPN1 CFHR1 HABP2 HRG HPR APOL1
